Gene lists read by software from the paper's tables and supplementary files (Rummagene). Names were converted to human gene symbols, whatever the organism studied; row order is not kept.

Genes (25): TAS2R43, TAS2R16, TAS2R39, TAS2R46, TAS2R7, TAS1R2, TAS2R5, TAS2R50, TAS2R40, CA6, TAS2R8, TAS2R3, TAS2R4, TRPA1, GNAT3, TAS1R3, PRH1-TAS2R14, TAS2R19, TAS2R14, TAS2R60, TAS2R38, TAS2R41, TAS2R10, TAS2R13, TAS2R20
Column: ijms-23-15989.nxml--Gene_Nearest_Gene
Caption: gene polymorphisms on alcohol consumption, which were investigated by single studies, are detailed in **Table 3**  Overview of the effect of taste preference-related gene polymorphisms on alcohol consumptionTAS2R38A significant association was found with alcohol consumption frequency. Carriers of the allele allowing perception of bitterness in PTC consumed alcohol at higher frequencies [30].The C allele of this variant was strongly associated with decreased alcohol consumption measured by the first question of the AUDIT screening tool in a cohort of head and neck cancer patients [37].A significant association with alcohol consumption frequency was found. Carriers of the allele allowing perception of bitterness in PTC consumed alcohol at higher frequencies [30].TAS1R2TAS1R3TAS2R10TAS2R13TAS2R14TAS2R16TAS2R19TAS2R20TAS2R3TAS2R39TAS2R4TAS2R40TAS2R41TAS2R43TAS2R46TAS2R5TAS2R50TAS2R60TAS2R7TAS2R8TRPA1CA6GNAT3PRH1PRH1-TAS2R14PRR4

Genes (27): TAS1R2, TAS2R46, TAS2R43, GNAT3, PRH1, TAS2R14, TAS2R10, TAS2R40, CA6, TAS2R5, TAS2R16, TRPA1, TAS2R39, TAS1R3, TAS2R8, TAS2R19, TAS2R20, TAS2R50, TAS2R13, TAS2R4, TAS2R41, TAS2R7, TAS2R3, PRR4, PRH1-TAS2R14, TAS2R60, TAS2R38
Column: ijms-23-15989.nxml--Publication; ijms-23-15989.nxml--Gene

Paper: PMC9783388
